Gene lists read by software from the paper's tables and supplementary files (Rummagene). Names were converted to human gene symbols, whatever the organism studied; row order is not kept.

Genes (188): PTER, PDE4B, CCPG1, PTHLH, CREM, IKBKE, IL23A, INHBA, AHNAK2, PTX3, SOCS2, NLRP12, MOCOS, MST1R, CEP83, TGM2, IGFBP1, FAS, FOXO1, CSF3, IL36B, HEXD, IFIT2, FAM20C, EREG, ADAMTS9, CD40, GPR84, EAF2, HDAC9, ZC3H12A, CLCF1, SLC2A6, PLCD1, GLI1, N4BP3, DIRAS1, TNFAIP6, MBNL2, CES5A, CARD10, CPNE6, CDO1, NFKBIA, SLCO4A1, SLC26A9, CD44, CRTAM, MAPRE2, RNF19B, GCNT4, TYK2, DLK2, CISH, ID3, SOD2, LRRC8C, CDV3, ABCC4, ACSL4, JPH2, NFKBIZ, ALCAM, TSFM, BIRC3, KIAA1671, ATP13A3, IRAK3, RIPK2, PTPN1, TGFBR3, DRAM1, STC1, IRAK2, MX1, ICAM1, RSAD2, ACAP3, GJB2, DHRS3, ADAMTS5, NFKB2, IL1B, IFNAR2, SIPA1L2, RAB3IL1, NLRP3, RASAL2, SLC28A3, NFKB1, RND1, TNFSF15, RASSF8, SEMA6A, OCLN, CD47, GLIS3, BTG2, CLMP, CD274, BCAS1, EDN1, RGS2, PLA2G4A, ADAMTS4, C1QL2, SV2C, MAPKAPK3, KCNJ8, MEFV, KIT, CPNE3, WWC1, SLAMF8, DCLK2, NFKBIE, ABCD2, SMURF1, IL6, GNE, PTPN12, GEM, MERTK, CA12, MYRFL, ZHX2, NBEAL2, TBC1D21, MSC, PTGFR, JAK2, TNIP3, IGFBP4, GSAP, HBEGF, HOMER3, LRRC17, TREM1, IL33, TNFRSF9, SLC1A2, ABL1, EPCAM, FBP2, NETO2, MID1, NTRK2, IRF1, ROBO2, IRS1, WWC2, NAB1, GNG4, NYNRIN, VCAN, ITGB8, GPAT3, SYT4, CCL20, ISG15, CERK, PCBP4, IFIH1, CUEDC1, MEF2C, TAP1, PHLDA1, CCL5, LIF, KANK2, RELB, TNFAIP3, TNFSF10, KCNJ15, CSF2, SPRY3, SDC4, BACE2, IL1RN, SLC6A6, SLC7A11, ATP10B, NOCT, RARA, MEDAG, DENND5A, PPIF, BACH2
Column: Table_15.xlsx-deg-S15_Table_Genes_that_exhibited_significant_differences_between_goats_and_sheep_FDR_10_Log2FC_2_in_response_to_LPS
Caption: goats and sheep (FDR < 10%, Log2FC> = 2) in response to LPS ( **Supplementary Table S15**)  Click here for additional data file

Genes (642): CHMP7, TEX261, MNMIP1, SPTSSB, TUT1, EMG1, ALG10B, FAM13A, VHL, ZNF160, TRAPPC10, RPL5, KIF4A, TMPRSS11E, PRSS58, SLIRP, INPP1, CACNA1B, TBC1D24, SPATA31F1, EIF6, CPEB1, SLC22A9, OR7E24, HS6ST3, MPC2, KDM4C, GPBP1L1, IRF6, SMIM8, ZKSCAN7, HCAR2, PEBP1, CLN3, BACC1, TAF15, ZCCHC17, OR51G2, UBD, EID1, ZMYND8, CFI, AHSA1, MRGPRX2, CP, MSLN, ZFP30, ANAPC10, PTTG1, OR10C1, ZNF500, TEX10, STAB1, TMEM132D, COMMD7, DTD1, OR2G3, CORO2A, ASAH2, OR51A4, MED26, CNTNAP2, DNAAF19, SELENOS, RPS12, BOD1, YWHAE, CHMP3, POLB, SMIM20, PCBP2, SERF1A, CXADR, TMEM164, UBE2F, SMN1, C1GALT1C1, SET, EIF5, HS6ST2, OSBPL9, COIL, TMEM178B, HBZ, GOLPH3L, EPS8L2, PRAME, BLOC1S5, CHRAC1, OR8B3, AK9, DEFB107A, TIMM23, ZNF624, BBIP1, CMPK2, TOMM5, LGALS7, U2AF1L4, PSIP1, TMEM170A, BORCS7, RPS15A, CA4, PCDH11X, DCAF8, GPC6, NPM1, ZFX, TIMM8A, COA6, LCLAT1, TMED9, SLC25A30, ZNF483, NACA, SPATA31E1, CFAP298, OR56A4, OR5V1, GOSR2, HEXA, NRTN, SLC25A40, RPL7, EXOC6B, OR52A1, CFB, NIP7, ZNF850, RANBP2, CSTB, PPAT, RPS10, TRIM54, PYCR2, CALHM4, EXOC4, OR52B4, ERH, ARHGEF10L, NKAIN2, TJP2, FXYD5, SENP8, RNF31, ZC3H11A, AADAC, BMI1, OR2Z1, BLVRA, SNU13, OR8K3, PAQR6, PFDN5, STIM1, EXOC3L2, RNFT1, TRA2A, DCAF12L2, BLOC1S3, SKP2, ROBO1, KRT222, KCNE1, FLCN, TPM1, PIGY, TAMM41, NDUFB1, ZNF774, RPL22L1, FAM25A, CYB5R5, PSMA1, SLC25A10, EFHD1, PLP2, TMEM45A, OR2B11, TMEM230, VMA22, SQOR, CHST6, GALNT1, DNAJC14, CLTA, ALDH3A2, OR2L2, TAAR6, POU6F1, NDUFB11, LTV1, TMEM184C, FBLIM1, RUMY1, NDUFA5, SLC2A3, NOL12, PDLIM2, SMIM7, RNF146, LSM6, ATP5F1E, GK, SPTSSA, OR8A1, ANP32A, SLC35G6, OR2T27, PPDPF, MEA1, TMEM242, TNNI3K, ICOSLG, DAZL, CCZ1, CCT4, RPL6, MED4, SLC25A39, TSR2, WWOX, VN1R4, GIMAP5, ADSL, SNX7, VNN2, RFT1, INO80B, HAUS3, SCHIP1, POM121C, NCBP2, TAF5L, ZNF45, CTBP2, CCDC25, BTBD9, ARHGAP11A, TFG, MMGT1, ARHGEF18, RPL37, NICN1, TPD52L3, OR4C46, TNMD, OR56A3, ATP6V0E2, DNAJB11, EVI2A, ANKHD1, RPE, DHFR, MLYCD, EIF3F, CNPY2, HNRNPF, RNASEH2C, ID2, NR3C2, DCTN5, KLRC1, ABCC4, FAR2, PABPC1L2A, OR5K1, MRPL15, SLC52A2, ATXN3, SPATS2, ZNF2, PTGR2, KLC1, CFAP36, ASB3, TRPV2, NFU1, RAB4B, CENPO, HIBADH, HNRNPC, METTL16, OR52D1, RPL38, GTF2F1, SLC25A48, EOLA1, CXCR2, OOSP1, C10orf53, RAD54B, SFRP4, RGS2, RPL23A, PA2G4, CTNNA2, MROH2A, ZNF585A, PIK3R4, PDCD6, DNMT3L, MUSTN1, NREP, ZMAT1, ANP32B, PFDN6, ATOX1, TRIM39, ZNF200, ACE, SELP, C2CD4A, NDUFC2, GSTO1, SRCAP, TBL1X, SSU72, ZCRB1, SPIN2B, PPP1R2, OR5W2, MIA, EIF3C, ZNF322, HOXA9, TMT1A, ATP5MG, RPL3, AMD1, CLRN1, HAS2, SNURF, TPD52, NDST2, RPL13A, DNAJB1, ZNF22, ACADM, WTAP, MRPL30, TMEM198, SLC22A10, USP32, HMGB2, CLDN22, NDUFA9, SELENOI, RHOG, DNAJC8, EIF3J, IER3IP1, DACH2, OC90, CIMAP3, KCNMB2, OR52E4, SRSF6, RPS24, HIGD1A, OR52H1, CASTOR2, SCARB2, OR7A17, DMD, ALG1, MRPL13, ARHGAP19, ALPI, PAPOLA, MIS12, GP6, BEX2, RBM7, CYP2J2, OR10A3, UTP14A, SLC5A1, NRG3, CBFA2T2, ZFP14, AKR1B1, ACAD10, DLAT, MAML3, GGCT, ZKSCAN5, TMEM221, LNP1, PSMG3, GRM8, MATR3, MAGEA10, RBBP8, SATL1, OR6C2, GON4L, OR10K1, MCPH1, HSPA4, NAP1L1, PPT2, LOC102724023, SYNJ2BP, FBXL8, NELL1, PPID, FYTTD1, MTHFS, RPS6, OR2AT4, RAB40B, PI4K2B, EEF1B2, BBS1, POMP, NDUFAF4, DGAT1, ARPC1A, CTNNA3, CBS, CCT6A, VPS33A, OR12D2, OR51V1, ATP5MF, EI24, HNRNPK, SLC7A3, NDUFB8, CTSD, MOGAT2, GAB2, OR8J3, CIAO2A, CHSY3, RDH12, LHFPL3, QRSL1, RPL7A, EBF1, ICAM4, RPL4, FAHD2A, BNIP3L, MROH7, OR52A5, OR2J3, RAPGEF6, CELF6, LYRM9, COPS9, CERS1, STIP1, DAP, UPF3B, ALG9, SIGLEC5, SIRPA, CDH23, RPS15, FBXO16, BGN, SLC25A51, CRHR1, DTD2, RNASE1, ATF7, ZRANB2, FAM107B, DNAH9, PACRG, TM4SF19, PKD1L2, RPL10A, NDUFAF2, EIF4A2, C1QTNF3, TENM4, STEAP1, PSMB6, COG8, YKT6, FAM227B, CENPH, PTP4A1, OR52K1, RPS27A, N4BP2L2, OR1F1, IMPA1, PRELID1, RNASE12, BTF3, SKIC8, EMC3, INO80C, TMEM14C, PDLIM1, SENP3, USF1, PIR, PLXNB2, TMBIM4, RABGGTB, GSTM1, TSTD1, WFDC3, RPS25, DNAH14, SAA4, TMED6, ARHGAP8, RPL10, MRPS2, LY6G5B, ANAPC11, ANXA7, SLC2A5, DUT, PWP2, PEX5, RNF14, PFN1, ZCWPW2, CCNB1, IL1RAPL1, TBC1D1, GDPD4, ECHDC2, OR8G1, PRPF18, CPO, DEFB105A, SYNPO2L, PCMTD2, DCAF4, ZNF181, FBXW10, IMMP2L, BTN1A1, RPS14, TAF11, RPL9, RNASE7, PAICS, HNRNPUL2, SF3B4, TAP2, STRBP, CELA2A, CLU, P2RX5, PFDN2, CHKB, BIN2, ZNF546, TRDN, EIF4E2, SHPK, OR6C4, ART5, PPP1R14B, CFAP44, ENTPD1, SPIN2A, OR11G2, AIMP1, SETMAR, OR2B2, FADS2, PRORP, AQP7, BCCIP, SULT1A1, OR51M1, OR1A1, VAMP2, NDUFA7, HMGN1, APEX1, ISY1, PITHD1, GIMAP7, TUSC2, OR51I2, MRPS17, DDT, TBP, CLIC6, HECTD4, PSMD9, ATP2B4, SLC6A9, KCNC2, HMGB3, TIMCC, OR51F2, VPS4A, TSPAN7, CERS5, COX6C, AGBL4, MKRN1, ZBTB35, KATNBL1, CRIPT, TLCD4, SV2B, OR5H2, UBE2W, RNF113A, TSTD3P, MAN2B1, OR2W1, CYB561D2, MRTO4, CACNB4, HS2ST1, LCN2, MFF, KRT18, ERCC6L2, NDUFA11, EIF4B, PCTP, RBM27, PFDN4, LACC1, ARPIN, TFDP1, RPL7L1, RNLS, DNAJA1, OR52M1, ACSL6, SLC7A13, SLCO1B3, BABAM1, DDX21, TSN
Column: Table_8.xlsx-S9_Table_second_pass_candidate-Unnamed_4; Table_10.xlsx-S11_Table_second_pass_possible-Unnamed_1
Caption: of gene annotations to HGNC (HUGO Gene Nomenclature Committee) gene symbols is included in **Supplementary Table S8**  Click here for additional data file

Genes (35): A4GNT, PYURF, ZNF177, FAXC, ZNF260, ZNF22, TRPV6, HDX, PPP1R3C, TMEM68, NAV1, MOCS1, CEACAM16, ZNF165, CLDN22, AMOT, TMEM138, SYCP2, UPF3B, STUM, ZNF502, DMD, ZNF2, HDAC6, SLC35D3, BMP2, TEAD2, IRF2BP2, CHAD, LRAT, ZNF358, TMEM79, DEGS1, KCNC1, NXN
Column: Table_3.xlsx-S3_Table_annotations_of_novel_t-Unnamed_23
Caption: (Bush et al., 2018b). Details of all novel transcript models detected are included in **Supplementary Table S3**  Click here for additional data file

Genes (680): MCPH1, PDE4B, EIF3F, CFI, GP6, EMC3, BORCS7, LSM6, HEXA, BABAM1, OR2W1, BBS1, ALG1, CLU, RPL10A, MOGAT2, TENM4, CP, LY6G5B, POM121C, C2CD4A, GDPD4, CHRAC1, MAML3, PSMD9, MAGEA10, PFDN4, MLYCD, C1GALT1C1, OR2T27, NICN1, BTF3, RDH12, ZNF774, AKR1B1, OR4C46, PPP1R14B, TEX261, ANXA7, DLAT, OR51F2, DDT, RPS15A, NDUFB11, TMED6, NCBP2, ANKHD1, TEX10, TNMD, OSBPL1A, PSMA1, HOXA9, BACC1, ART5, OR6C2, ZCRB1, TMEM230, CYB5R5, EEF1B2, TSTD3P, ENTPD1, ATP6V0E2, UTP14A, CACNB4, FAHD2A, COPS9, GSTM1, TRAPPC10, UBE2F, USP32, UBE2H, NELL1, FBXL8, FAM227B, MAML1, RNF168, FAM13A, RALYL, ATOX1, MMGT1, PRELID1, CLRN1, SLC7A13, EXOC6B, RPS13, RBM7, CIMAP3, ALDH3A2, PPAT, SET, PIK3R4, PACRG, OR52K1, HAUS3, ZNF585A, CFAP298, OR52A1, PCDH9, EIF4A2, KCNE1, CTNNA2, ATP5MG, TPCN2, TMEM184C, IL1RAPL1, GPC6, SIRPA, TFDP1, ZC3H11A, SULT1A1, ACADM, CNPY2, AIMP1, KLC1, RNASE12, FYTTD1, NDUFC2, PDCD6, BGN, CORO2A, RPL38, KCNC2, TIMCC, EID1, SNX7, PSMB6, ERCC6L2, ENPP3, NREP, PFDN5, PAQR6, TMEM45A, PITHD1, ZCCHC17, RGS2, NDUFAF2, TUSC2, DCAF12L2, DCAF8, PPP2R2B, RANBP2, WFDC3, AGBL4, POLE3, ATP2B4, ZNF45, CYB561D2, TRA2A, MRPL13, A2ML1, OR8K3, AKR1A1, TBL1X, HMGN1, PDCD5, NDUFA7, RNASEH2C, TM9SF2, OR2G3, PPDPF, COMMD7, ALG10B, STIM1, RPL22L1, CPEB1, OR52D1, RPS10, OR1F1, EPS8L2, PDLIM1, CIAO2A, EIF3J, FBLIM1, HNRNPUL2, POU6F1, SELENOS, ISY1, DNAJC14, ANAPC11, MATR3, CBS, DNAJB1, SQOR, ATXN3, MED26, FAM107B, SLC25A36, SLC22A9, TMEM221, CCT6A, NFU1, ASB3, GK, MIA, ZNF546, CENPH, DEFB105A, EBF1, CTBP2, HBZ, TAF11, PIR, VN1R4, INO80B, ZNF500, CTNNA3, OR8A1, SLC2A5, ERH, SLC2A3, SNU13, HS6ST2, OR8J3, MRPL15, RFT1, EIF4B, STAB1, PLXNB2, RAB40B, AMD1, SMIM20, STRBP, RPE, ZRANB2, GON4L, RUMY1, CERS1, OR51M1, WWOX, POU6F2, CXCR2, TMEM242, SAA4, ANP32A, OR2Z1, PKD1L2, PRKN, PCTP, PDLIM2, TSN, DCTN5, BOD1, TMED9, CFAP36, TMEM170A, PLP2, CHSY3, CFB, PFDN2, NDUFA5, BTBD9, OR10C1, ARHGEF10L, TBC1D1, SKP2, OR52M1, RNF14, HS2ST1, PEBP1, LYRM9, OR51I2, SLIRP, TMEM198, FAM25A, STEAP1, TM4SF19, SRSF6, LEKR1, FBXO16, ARPC1A, DTD2, TPD52, BCCIP, MAN2B1, SF3B4, DNAJB11, BMI1, TAAR6, UBD, PAPOLA, CYP2J2, NRG3, MNMIP1, SLC25A30, TRIM54, SLC25A51, NRXN3, OR1A1, U2AF1L4, QRSL1, LTV1, RPL3, RPS23, MEA1, RPS27A, CENPO, TMEM164, TJP2, SETMAR, SLC7A3, TAF15, SPATA31E1, COIL, TNNI3K, CDH23, DNAH9, PA2G4, MRPL30, TIMM8A, METTL16, ZNF322, DNAJC8, PAICS, DGAT1, VNN2, NOL12, INPP1, USF1, ACAD10, TPM1, CLIC6, COA6, MICAL2, VMA22, ST6GALNAC4, TSR2, NDST2, NPM1, SMN1, RNF220, KDM4C, DNAAF19, UBE2W, ABCC4, SLCO1B3, ZMYND8, TRDN, RPL37, OR7E24, MSLN, KLRC1, SENP3, AADAC, SLC11A1, OOSP1, CFAP44, OR52E4, RPS24, TUT1, RPS25, ARHGEF18, PPID, EI24, MROH7, GALNT1, UPF3B, SV2B, DHFR, MROH2A, PWP2, OR2J3, CHST6, BEX2, OR8B3, ASAH2, OR5H2, SLC6A9, NDUFAF4, GOSR2, SFRP4, EOLA1, TOMM5, PTTG1, ZNF160, CRIPT, PSIP1, MPC2, TAP2, RNLS, RPL7, GPBP1L1, RPS15, KCNMB2, ANKS1B, NDUFB1, LGALS7, RNF113A, OR5W2, TMEM132D, HIGD1A, ALPI, ZCWPW2, BTN1A1, TBC1D24, OR10A3, CHMP7, IRF6, CSTB, SELP, RNFT1, ARHGAP8, SENP8, ARHGAP11A, ADSL, RPS6, MDM2, EVI2A, DNAJC19, YKT6, GIMAP5, PTGR2, HECTD4, ARHGAP15, BBIP1, NAP1L1, FBXW10, NR3C2, PTPRT, COG8, APEX1, MFF, ECHDC2, DCAF4, GAB2, GRM8, WTAP, MRPS2, CLDN22, KRT222, ZBTB35, BIN2, OR51A4, EIF4E2, SLC52A2, TSPAN7, GIMAP7, PRAME, PFDN6, CLN3, PCMTD2, SPATA31F1, CHMP3, OR52B4, RPL23A, OR51V1, NIP7, OR56A3, PRORP, HMGB2, ACE, ARPIN, RNASE7, POMP, MTHFS, SLC5A1, DUT, SATL1, TMEM178B, ICAM4, SMIM7, TMPRSS11E, DNAH14, RNASE1, ZFX, SCHIP1, RBM27, EIF3C, CPO, OR8G1, PFN1, SLC25A40, ACSL6, CRHR1, RABGGTB, PTP4A1, ZMAT1, RPL5, PPT2, ARHGAP19, RHOG, PABPC1L2A, ZKSCAN5, OR2B11, ANAPC10, SLC35G6, LNP1, TBP, RAB4B, HNRNPK, NACA, DTD1, INO80C, BNIP3L, CMPK2, GTF2F1, VHL, TRIM39, ZNF850, RPL13A, DACH2, VPS4A, HCAR2, ZNF200, OR12D2, EMG1, EIF6, SRCAP, KRT18, IMPA1, OR2L2, ANP32B, ZFP14, RPS14, ABCA3, CCNB1, FLCN, OR2AT4, PCBP2, MED4, DMD, MRTO4, CNTNAP2, TMEM14C, TAMM41, OR7A17, CLTA, TMT1A, TMBIM4, FADS2, BLVRA, OSBPL9, TIMM23, TSTD1, LCN2, PSMC6, OC90, NDUFB8, SERF1A, PPP1R2, RPL7A, ATF7, SHPK, DAZL, RPL10, RPS12, SPTSSA, ZNF483, TFG, RPL6, ZNF2, MRGPRX2, TAF5L, SLC25A10, C10orf53, PRPF18, PSMG3, DNAJA1, AHSA1, HNRNPF, ENO1, CCT4, KATNBL1, CACNA1B, ALG9, MIS12, GOLPH3L, OR5K1, GSTO1, STIP1, OR52H1, EXOC3L2, SIGLEC5, CALHM4, HMGB3, LHFPL3, POLB, TMEM135, DDX21, NDUFA11, DEFB107A, HNRNPC, RNF31, SLC22A10, CELA2A, LOC102724023, KIF4A, ZFP30, COX6C, CA4, DAP, ZKSCAN7, HSPA4, SRSF10, SCARB2, EIF5, MKRN1, YWHAE, HAS2, PI4K2B, PDZD2, TPD52L3, SYNPO2L, ZNF22, RAPGEF6, PCDH11X, OR56A4, ICOSLG, OR6C4, VPS33A, VAMP2, PYCR2, PEX5, SPATS2, NDUFA9, CASTOR2, EXOC4, N4BP2L2, P2RX5, LACC1, ATP5F1E, GGCT, RPL7L1, OR10K1, RPL9, OR52A5, PIGY, RAD54B, MUSTN1, HS6ST3, RBBP8, CCDC25, IER3IP1, ID2, ZNF181, SYNJ2BP, ATP5MF, IMMP2L, BLOC1S3, SPIN2B, OR11G2, DNMT3L, SKIC8, SLC25A48, AK9, OR5V1, ZC3H14, FAR2, SSU72, RPL4, PRSS58, MRPS17, C1QTNF3, CTSD, TLCD4, CCZ1, SMIM8, SNURF, CBFA2T2, AQP7, TRPV2, RNF146, SPIN2A, OR2B2, BLOC1S5, SLC25A39, HIBADH, SELENOI, OR51G2, CHKB, LCLAT1, NRTN, NKAIN2, ZNF624, EFHD1, SPTSSB, CERS5, CELF6, FXYD5, CXADR, ROBO1
Column: Table_9.xlsx-S10_Table_second_pass_functiona-Unnamed_16
Caption: HGNC (HUGO Gene Nomenclature Committee) gene symbols is included in Supplementary Table S8 . **Supplementary Table S9**  Click here for additional data file

Genes (860): ARSB, SLC26A8, CD40, GABRE, OST4, KANK1, RABIF, FASTKD4, PABPC4, ELOF1, ATP1B3, ADAMTSL4, RASGRP3, GNG10, BHLHE40, BCL2L15, DENND5B, ITPR3, PIGP, PET117, GTPBP6, IGFBP3, LRRC61, SLC2A1, IQGAP2, PAQR5, FGF7, WDR83OS, N4BP2L1, CCR7, KDELR3, CD28, GNAI1, ARHGAP29, SLC7A8, ECE1, CHI3L1, GLIS3, TBC1D2B, P2RY12, WHRN, CLEC1A, DNAI3, SIRT3, GPX3, GNG7, CELSR2, ZPBP, TSPAN11, SH3BGRL, RP9, PTPRCAP, P2RY13, AMZ2, TCF19, LSM2, CSF1, CRACR2A, ADI1, CA12, VPS37B, CCN2, EPHB1, SPARC, EMB, TEX12, MYH14, ITGA5, CLDN15, DDR1, RPS6KL1, CBLN3, NOXO1, MRPS21, ZNF664, CUEDC1, RILPL1, TOB1, MMP1, SMPD1, MCOLN2, NID2, DIXDC1, SGCB, DDRGK1, IGSF3, ACSL4, SYDE1, SLC28A3, UBE2T, TMEM69, FDX1, GSTM3, UBE2D4, IFNLR1, AASS, ZNF706, AOAH, RALGPS1, NLRP1, JCHAIN, TRIB2, EDARADD, MRC1, SNAP25, ITGB6, TBXAS1, ORC6, COMMD6, FILIP1, SDF2, TM4SF1, F5, SULF1, CCND2, ARHGAP28, SRM, EGR2, S1PR4, PFKP, SNX1, TMEM86B, IDO1, ASPH, DLEC1, TSSK4, KIF2C, TSPAN33, KDELR1, ADAMTS2, YPEL2, KCNAB2, IFI30, TMEM138, SLC39A8, TRPT1, DOT1L, RFC3, TPM4, STAMBP, PKD2, KLHL8, MAML3, GMFG, AADACL3, ACP5, EXOSC7, PLEKHG7, DPM1, EIF3E, NDUFV3, SLC4A7, DHCR24, STAR, CMYA5, SERINC2, COL5A3, NAPSA, NAGA, DUSP2, TINAGL1, ZNF268, PRC1, UBE2G1, PIK3C2B, MEGF10, SSR4, TMEM63B, AZGP1, PAPLN, ADAMTS7, TCHHL1, ZDHHC2, COL8A1, ITGB8, FADS6, ACP7, STARD8, UCHL1, VWF, PDGFA, ARG2, EIF5A2, SRP9, ZNF619, GNAL, ACTG2, TPPP3, CDKL2, ANKS4B, EIF2S2, PRSS53, FBN1, PDE4D, NPM1, CISH, LNX1, ACHE, RAI14, ADIG, SKP1, TUSC3, FOSB, ARL6IP1, ADAMDEC1, SFXN5, TNFRSF1B, PLA2G7, BDH1, GBGT1, ARF4, PTPRF, OXER1, ZNF366, RAP1GAP2, UTP6, NUTF2, METTL17, CUEDC2, GRK4, RHOBTB3, SEMA7A, EGLN3, RAB37, ICOS, RAB7B, GUCY2C, TLR3, CHST11, KIFC3, CLEC5A, TGS1, SLC48A1, SLC44A2, KLHL3, PHOSPHO1, RANBP17, BICD1, MLKL, CAPN3, AGER, CCDC34, DHRS3, SERP1, GUK1, RAD54L, PLBD1, ALDOC, FERMT2, TIAM2, ZNF214, TMEM144, CDC20, P4HA3, LPCAT2, SLC35D4, RPS6KA2, OXLD1, RUSC2, USHBP1, HGF, SLC39A4, E2F2, CLEC7A, NTN3, CAMKMT, FBXO32, HCST, NAA10, CREM, SLC4A4, MYBPC2, TOR2A, DLG1, SHBG, KIAA0040, SLC22A23, HUS1, MTUS2, CFD, ACAP1, MMP3, GABARAPL1, FKBP7, PANX1, ADAT1, SORBS3, DLK2, NCKAP1, CCDC18, B3GNT9, PRRG1, IL17REL, MRPL14, CDC42EP1, SLC16A6, SDS, PARM1, GCHFR, CD2AP, CTSO, LARGE1, EPS8, DHRS9, PLAC8, DNHD1, TK1, RASGRP1, MYH15, PGAM2, GPNMB, FRMD4A, CFP, ELAVL3, ADRA1A, ANKRD37, ABHD1, ETS1, RAB3B, LGMN, CCDC167, RACK1, SHISA4, CD5, GUCA1A, JAML, CDH17, UBE2D1, SLC30A4, HK3, BRIX1, PBX4, ARL6IP5, ATP6V0C, EFNB1, ITIH5, NDUFS7, ELOVL6, CRLS1, KCNG3, SLC5A3, MRPL38, NR1I3, CMTM4, CALM1, FRS3, TTC8, OCEL1, HDAC9, TST, ARAP3, SLC19A1, RPS26, PTPN13, ARF5, DEPDC7, SLA2, ANKH, CNIH4, ADIPOR2, INHBA, VSIG4, DAB2IP, TLR7, ARNT2, VNN1, RTKN2, GLA, TNFAIP6, RNF19B, POLR3G, TTYH1, ARHGEF3, PLXNC1, NUDT3, XK, HBEGF, LRWD1, PARVG, SLC25A33, CD27, INPP5F, SLC7A6, NIPSNAP1, KCTD7, AR, RBM43, MECP2, ATF3, PLAUR, CDH2, MFSD2A, IVD, CALCRL, TRIOBP, INTU, BCAR3, AMPD3, BEST1, HEG1, MPND, PHC2, AGTRAP, PSMD8, FAM184B, ACSS2, TTYH2, FAM234B, NLRP12, TOP2A, MATK, GNG2, HMGN3, ADARB1, TMEM150A, BUB1B, PSMB1, ITGA2, PPBP, KNL1, AKR1E2, NOP10, LRP3, CAV2, SLC2A3, AREG, CKAP4, AHSA1, LST1, RNASEH2B, DUOX2, MYO5A, EHHADH, CPT1C, CLTB, SLC16A14, PIK3IP1, IL1B, TGM1, ENAH, KIF17, PRR5L, KIF22, HSD17B13, TIMP2, SYNGAP1, NAV2, B3GNT3, IL33, NEDD8, SFN, FADS1, UNC13B, KLHL2, HEATR4, BCO2, ACVR2B, ABCA10, RNMT, RPP40, RPS5, TMCC3, TOR3A, FABP5, ZNF462, COPRS, YEATS4, CELF5, MCOLN3, SH3BP4, LRIG1, LSM10, ASAP2, ALKBH3, PAQR3, IKZF3, MRPS23, SLC26A11, ITGA6, NEK9, DSP, TNK1, IL21R, CYTH4, ALS2CL, DOCK3, ZSWIM7, MS4A8, POLR2C, CELSR3, NAF1, EREG, NCR3, TREML2, NUDT13, DHRS12, ENPP5, IFITM5, TTK, CALY, RRAS2, CCR5, DHTKD1, KRT7, COPZ2, IL23A, FAH, BBS7, KIAA1958, EDN1, EPDR1, CENPF, TMEM140, BATF, ZNF618, FAM161B, ATXN10, KIN, POLR2H, CD3D, TRMT61A, NDUFAF5, ADGRE5, NOAZFP, PCOLCE, MDH1B, CMTM7, EBF4, CBX2, SNX5, ARHGEF39, AP1S1, ASPM, SLCO4C1, CDON, METTL26, OAF, PPIF, DNAJC6, IFT54, CTLA4, GAS7, RGL1, FBN3, CD99, PNPLA7, ZC3HAV1L, GSTK1, EIF1AX, ACOT11, PDE4B, SLC12A4, LTB, RRAGD, SPP1, IL7R, CPLANE2, CAMTA1, ACBD5, CD53, NCF4, HJURP, COL4A2, SORT1, KLF15, ROMO1, PLCL1, HYI, LRRC1, TGFA, CCDC80, SLC9A9, ZMYND15, WDPCP, SESN3, OPRL1, PEX11A, RNF125, SMOX, HIP1R, SERPINH1, WLS, F3, IDH3G, SEMA3B, NT5C, CDC25B, AFAP1, PRKAG3, WNK3, ALG14, ASPA, F2RL1, TP53INP1, PLK2, HIP1, CHIC1, SNX9, PRKAR2B, TMEM106B, RCAN1, TRPV3, ANGPTL6, SPRED3, GNG12, KNSTRN, SMPDL3A, GTF2H5, SLC46A3, ADAMTS10, IL12RB1, IL18BP, SLC31A1, ALDH1A1, ADTRP, MYBPH, CLMP, CDIP1, HNMT, MMP2, SPG21, MPHOSPH10, PTER, RBX1, PSMC3, GPC1, LAMC2, MCTP2, NUDT22, KRT8, CCN1, SKAP1, PLXNA2, NXPH3, TGM2, UCK2, TACC2, HK2, SMIM15, ANKLE1, BOLA1, XTBD1, MAP1A, STUB1, NR4A3, ADA, GRHPR, PRUNE2, FCRLB, LPP, GNG5, SLC13A3, CAV1, LYNX1, MPDZ, MIB1, TMEM132B, MAPK12, GLT1D1, TLR5, SORBS1, ENPP1, IRAG2, ALPK1, CCDC69, NXN, TRPM2, RGS16, DNAJC15, SYTL3, VWA1, SMG5, SERPINE1, ITGAX, LBH, PLEKHF1, ARHGDIB, ARRDC5, THAP2, TCF7, GATA3, MYO7B, SCCPDH, MADCAM1, B2M, CLCN4, RAP2B, CARD14, TJP1, TYROBP, ACVRL1, AKT2, RRP9, MPZL1, MTCP1, BACE2, PLXNB1, FMN1, EMP1, CDS1, DECR2, CMC1, METAP1D, FAM217A, CASP8, SLC18B1, EMC3, NDST1, LYRM7, HECTD2, ALOX5, TMEM167A, S1PR1, MED12L, NAAA, STRBP, SLC24A5, DYSF, TAGLN, PSMB5, EGFR, S100A5, NUPR1, SLC22A3, FERMT1, TSPOAP1, IL1RN, F2R, HMMR, CASP14, FOS, DUSP14, SLAMF1, PAX8, PVR, ZPBP2, IQSEC3, ERMP1, MMP9, NOL7, CATSPERG, ABHD8, DLG5, SPRY3, NINJ2, IGF2BP3, NANS, RACGAP1, EXD3, THG1L, MEDAG, MPC2, RAP2A, TRAPPC2L, PROCA1, UFM1, PTGS2, PTK7, ODAD3, SUCNR1, CR2, UBE3D, TRAF1, SNX24, FRMD4B, ABCG2, MRPL32, NT5C3B, CDH1, NDUFB2, ARHGEF4, SFRP4, PPARGC1B, CNIH1, NEK11, DECR1, PBLD, BCL2L12, TTYH3, CASS4, IDH3A, PAX2, CDC42EP3, SELENBP1, CHCHD7, GLCCI1, DUSP5, SHQ1, EEF2, PMP22, TBC1D19, MAST1, ITGAL, MICAL3, EPHB3, SPTBN2, PADI4, FLT1, TRIM7, FGD2, WIPF3, ABLIM3, SCD, S100A8, CSNK2B, ATP8B4, CD8A, POLR2K, TNS1, DDA1, AOC2, PECR, NECAB2, GALM, CTPS1, TUBAL3, IGFBP6, SIPA1L2, GPR18, HENMT1, RPS6KA5, CRABP2, CMTM3, CDK1, KDM8, SCMH1, ANKRD45, SOCS2, DLGAP5, VCL, AKAP7, ZNF827, ADORA3, HOXB9, DBI, TEF, TPGS1, NFKBIA, CRYBB1, SANBR, TIAM1, IL34, BRI3, INIP, ECI1, FGD6, PSMA4, S100B, TRMT112, RAB2A, ZNF395, PSTPIP1, NKG7, SLC35F2, NME1, CHURC1, RGS1, AJUBA, SUSD3, MND1
Column: Table_13.xlsx-de_genes_in_AM_Goat_vs_Sheep-S13_Table_Differentially_expressed_genes_in_goat_and_sheep_alveolar_macrophages
Caption: We performed differential analysis of genes expressed in goat and sheep AMs ( **Supplementary Table S13**)  Click here for additional data file

Paper: PMC6844187
